Paper: PMC9803641
Gene lists read by software from the paper's tables and supplementary files (Rummagene). Names were converted to human gene symbols, whatever the organism studied; row order is not kept.

Column: 41598_2022_26322_MOESM3_ESM.xlsx-Supp_Table_S2-Supplementary_Table_S2_Genes_encoding_proteins_observed_in_the_shared_protein-protein_interactions_of_the_diease_and_diet-associated_networks
Caption: FDR-corrected significance in the MBROLE results27. The 47 genes encoding those proteins (Supplementary Table **S2**)  Supplementary Information 3
Genes (47): GATM, NFKB1, TRIM23, PLA2G10, CREB3, KRTAP6-1, BAG4, TMX2, AGTRAP, KRTAP6-3, KRTAP10-8, ENKD1, HOXA1, LPXN, KRTAP8-1, HGS, P4HA3, CYSRT1, CFAP68, NOTCH2NLA, REL, VPS37C, TRIP13, ZNF655, ACOT8, DDIT4L, NTAQ1, KRTAP19-5, CTSA, MALL, KRTAP9-2, AGXT, KRT31, KRTAP3-2, BSND, NBPF19, SPG21, GPX8, KRT40, ACTMAP, SCAMP1, FN1, TMEM14B, RUSC1, GOLGA2, KRTAP3-1, FKBP7

Column: 41598_2022_26322_MOESM3_ESM.xlsx-Supp_Table_S2-Unnamed_2
Caption: FDR-corrected significance in the MBROLE results27. The 47 genes encoding those proteins (Supplementary Table **S2**)  Supplementary Information 3
Genes (32): CYSRT1, ACOT8, RUSC1, AGTRAP, NTAQ1, CTSA, KRTAP3-1, KRT40, PLA2G10, HOXA1, VPS37C, MALL, NFKB1, FKBP7, TRIP13, ENKD1, LPXN, TRIM23, TMX2, GPX8, REL, P4HA3, GOLGA2, HGS, GATM, BSND, SPG21, DDIT4L, CREB3, SCAMP1, BAG4, FN1
